Paper: PMC11339321
Source: Rummagene, which extracts columns of genes from supplementary tables. Genes are given as human symbols even where the study used another organism, and not in the table's order.

Column: 41598_2024_Article_69964.nxml-Table_2-Name
Genes (16): TSC1, PDK4, ST6GALNAC3, TMCC1, RUNX1, ID4, CDR2, B4GALT3, HIPK2, RELN, NRP2, SEMA7A, PLEKHH1, PAX9, SYNRG, GAPDH
